Source: Rummagene, which extracts columns of genes from supplementary tables. Genes are given as human symbols even where the study used another organism, and not in the table's order.

Genes (812): AARS2, ABCA1, ABCB1, ABCC1, ABCD1, ABL1, ACAD9, ACADL, ACADM, ACADS, ACADVL, ACE, ACHE, ACO1, ACO2, ACOX1, ACOX2, ACP1, ACTA1, ADCY5, ADCYAP1, ADH5, ADH7, ADIPOQ, ADM, ADPRS, ADRB1, ADRB2, AGER, AGRN, AGT, AGTR1, AHR, AHSP, AIFM1, AKAP9, AKR1A1, AKR1B1, AKR1C1, AKR1C3, AKT1, ALAD, ALB, ALDH1A1, ALDH2, ALDH3A1, ALDH3A2, ALDH9A1, ALKBH1, ALOX12, ALOX15, ALOX5, ALPP, AMBP, ANK2, ANXA5, AOC3, AOX1, APAF1, APEX1, APOA1, APOB, APOE, APOH, APP, AR, ARG1, ARG2, AS3MT, ASL, ASS1, ATF2, ATF3, ATF4, ATF6, ATM, ATP1A3, ATP2A2, ATP5F1A, ATP5F1E, ATP5MK, ATR, BACE1, BAD, BAK1, BAX, BCHE, BCKDHB, BCL2, BCL2L1, BCL2L11, BDKRB2, BDNF, BLVRB, BMP2, BMP6, BRCA1, BRCA2, C1QBP, C2orf69, C9orf72, CACNA1C, CACNA1S, CALCA, CALM1, CALM2, CALM3, CALR, CAMK2G, CAPN3, CARS2, CASP1, CASP2, CASP3, CASP4, CASP7, CASP8, CASP9, CASQ2, CAT, CAV1, CAV3, CBS, CCL11, CCL2, CCL3, CCL5, CCN2, CCND1, CD36, CD40, CDC42, CDK2, CDK5, CDKN1A, CDKN1B, CDKN2A, CDKN3, CEBPB, CFTR, CHAT, CHCHD2, CHEK1, CHKA, CHUK, CLEC4A, CLU, CNR1, COA8, COMT, COX4I1, COX5A, COX6B1, CP, CPOX, CPT1A, CPT1B, CPT2, CRAT, CREB1, CREB3, CREBBP, CRH, CRHR1, CRHR2, CRP, CRYAA, CRYAB, CS, CSF1, CTNNB1, CTSB, CTSD, CUL3, CXCL1, CXCL8, CYB5R3, CYBA, CYBB, CYC1, CYCS, CYGB, CYP11A1, CYP11B2, CYP17A1, CYP19A1, CYP1A1, CYP1A2, CYP1B1, CYP24A1, CYP27A1, CYP2A6, CYP2B6, CYP2C19, CYP2C8, CYP2C9, CYP2D6, CYP2E1, CYP2J2, CYP3A4, CYP3A5, CYP3A7, CYP4A11, CYP4F2, DAXX, DBH, DDAH1, DDAH2, DDIT3, DDX3X, DECR1, DHCR24, DLD, DMD, DNAH8, DNM1L, DNM2, DNMT1, DRD2, DSP, DSPP, DUOX2, DUSP1, DUSP19, DYNLL1, DYRK3, E2F1, EARS2, ECHS1, EDN1, EDNRA, EEF1A1, EGF, EGFR, EGR1, EHHADH, EIF2AK1, EIF2AK2, EIF2AK3, EIF2AK4, EIF2B5, EIF2S1, EIF4E, EIF4G1, ELAC2, ELANE, ELAVL1, ELN, EME2, ENDOG, EP300, EPHX1, EPHX2, EPO, EPRS1, EPX, ERCC6, ERCC8, ERN1, ERO1A, ESR1, ETFA, ETFB, ETFDH, F2, F5, F8, FAAH, FAM120A, FANCD2, FARS2, FAS, FASLG, FASTKD2, FDXR, FGF2, FH, FKBP4, FKBP5, FLT1, FMO1, FMO2, FMO3, FMO4, FMR1, FN1, FOS, FOXO1, FOXO3, FOXO4, FTO, FXN, G3BP1, G3BP2, G6PD, GADD45A, GAPDH, GATB, GATC, GBA1, GCDH, GCH1, GCLC, GCLM, GDF15, GFER, GFM1, GFM2, GGT1, GHRL, GJA1, GLA, GLO1, GLRX, GLRX2, GLUD1, GLUL, GPT, GPX1, GPX2, GPX3, GPX4, GPX7, GPX8, GRB2, GSK3B, GSR, GSS, GSTA1, GSTA2, GSTA4, GSTM1, GSTM2, GSTM3, GSTO1, GSTP1, GSTT1, GTPBP3, GUCY1A1, GUCY1A2, GUCY1B1, H6PD, HADH, HADHA, HADHB, HAO1, HBA1, HBB, HBG2, HDAC2, HERPUD1, HFE, HIF1A, HMGB1, HMGCR, HMOX1, HMOX2, HP, HRAS, HSD17B10, HSD17B4, HSF1, HSP90AA1, HSP90AB1, HSP90B1, HSPA1A, HSPA1B, HSPA4, HSPA5, HSPA8, HSPA9, HSPB1, HSPD1, HTR2A, HTRA2, HTT, HYOU1, ICAM1, IDH1, IDO1, IFNG, IGF1, IGF1R, IGF2BP1, IKBKB, IKBKG, IL10, IL13, IL17A, IL18, IL1A, IL1B, IL1R1, IL1RN, IL2, IL4, IL6, INS, INSR, IRS1, ISCU, ITGAM, ITGB1, ITPR1, JAK2, JUN, JUNB, KCNE1, KCNE2, KCNH2, KCNJ5, KCNMA1, KCNQ1, KDR, KEAP1, KLF2, KNG1, KRAS, KRIT1, LEP, LIAS, LMNA, LONP1, LOX, LPO, LRRK2, LTF, LYRM4, MANF, MAOA, MAOB, MAP2K1, MAP2K2, MAP2K3, MAP2K4, MAP2K6, MAP2K7, MAP3K1, MAP3K5, MAP3K7, MAPK1, MAPK10, MAPK11, MAPK12, MAPK13, MAPK14, MAPK3, MAPK8, MAPK8IP1, MAPK9, MAPKAP1, MAPKAPK2, MAPKAPK3, MAPT, MB, MCL1, MDH2, MDM2, MGST1, MICB, MICOS13, MIEF2, MIF, MIPEP, MMP1, MMP2, MMP3, MMP9, MPO, MRPL12, MRPL3, MRPL44, MRPS14, MRPS16, MRPS2, MRPS22, MRPS23, MRPS25, MRPS28, MRPS34, MRPS7, MSR1, MSRA, MSRB1, MSRB2, MSRB3, MT-ATP6, MT-CO1, MT-CO2, MT-CO3, MT-CYB, MT-ND1, MT-ND3, MT-ND4, MT-ND5, MTFMT, MTHFR, MTO1, MTOR, MTR, MTRFR, MUC1, MUTYH, MYC, MYH7, MYLK, NAMPT, NCF1, NCF2, NDRG1, NDUFA1, NDUFA10, NDUFA6, NDUFA8, NDUFA9, NDUFB10, NDUFB8, NDUFB9, NDUFC2, NDUFS1, NDUFS2, NDUFS3, NDUFS4, NDUFS6, NDUFS7, NDUFS8, NDUFV1, NDUFV2, NEIL1, NFE2L1, NFE2L2, NFKB1, NFKBIA, NFS1, NGB, NGF, NLRP3, NOA1, NOD2, NOL3, NOS1, NOS1AP, NOS2, NOS3, NOSIP, NOSTRIN, NOTCH1, NOTCH3, NOX1, NOX4, NPM1, NPPA, NPPB, NPY, NQO1, NR2C2, NR3C1, NR3C2, NRF1, NTHL1, NUDT1, ODC1, OGDH, OGG1, OLR1, OPRM1, OSER1, OSGIN1, OSGIN2, OXR1, OXSR1, OXT, OXTR, P4HB, PAH, PARG, PARK7, PARP1, PC, PCNA, PDE5A, PDHA1, PDIA2, PDIA3, PDLIM4, PECAM1, PGD, PIEZO1, PIK3CA, PIK3CG, PIK3R1, PINK1, PLA2G2A, PLA2G4A, PLA2G6, PLA2G7, PLAT, PLAU, PLCG1, PLCG2, PLG, PNPT1, POLG, POLR1C, POLRMT, POMC, PON1, PON2, POR, PPARA, PPARD, PPARG, PPARGC1A, PPIA, PPIF, PPOX, PPP1R15A, PRDX1, PRDX2, PRDX3, PRDX4, PRDX5, PRDX6, PRKAA1, PRKAA2, PRKAB1, PRKCA, PRKCB, PRKCD, PRKCG, PRKCZ, PRKD1, PRKD2, PRKG1, PRKN, PRL, PRNP, PRODH, PRORP, PSEN1, PTCD3, PTEN, PTGIS, PTGS1, PTGS2, PTK2, PTK2B, PTPN1, PTPN11, PTPN3, PTS, PXN, QDPR, QRSL1, RAC1, RAC2, RAF1, RARA, RB1, RCAN1, RELA, REN, RETN, RHOA, RORA, RPA1, RPS27A, RPS6KA4, RPS6KA5, RPTOR, RXRA, RYR1, RYR2, S100A8, S100A9, S100B, SCARA3, SCARB1, SCN4A, SCN4B, SCN5A, SCP2, SDHA, SDHAF1, SDHB, SDHC, SDHD, SELE, SELENON, SELP, SERP1, SERPINA1, SERPINE1, SERPINF1, SESN1, SESN2, SETD2, SFXN4, SGCB, SGK1, SHC1, SIRT1, SIRT2, SIRT3, SLC17A5, SLC18A3, SLC1A3, SLC22A5, SLC25A1, SLC25A20, SLC25A4, SLC2A1, SLC4A1, SLC6A3, SLC6A4, SLC8A1, SMAD2, SMAD3, SMPD1, SNAP25, SNCA, SNTA1, SOD1, SOD2, SOD3, SP1, SQSTM1, SRC, SRXN1, SST, STAT1, STAT3, STIP1, STK24, STK25, STK4, STUB1, SUOX, SYK, TAC1, TACR1, TARDBP, TARS2, TERT, TF, TFRC, TG, TGFB1, TGFB2, TH, THBD, THBS1, TIA1, TIMM22, TIMP1, TLR2, TLR4, TLR9, TMEM161A, TNF, TNFRSF1A, TNFRSF1B, TNFSF10, TP53, TP53INP1, TPD52, TPH1, TPO, TRAF2, TRAF6, TRDN, TREM2, TRMT10C, TRPA1, TRPM2, TRPV1, TRPV4, TSFM, TSPO, TTN, TUFM, TXN, TXN2, TXNIP, TXNRD1, TXNRD2, TYR, UCP1, UCP2, UCP3, UGT1A1, UGT1A6, UQCRFS1, UQCRQ, VARS1, VARS2, VCAM1, VCP, VDAC1, VDR, VEGFA, VHL, VIM, VIP, VWF, XBP1, XDH, XIAP, XRCC1, YARS2, ZFAND1, ZFP36
Column: 12916_2023_2878_MOESM2_ESM.xlsx-Table_S2-Supplementary_table_2_817_OS-related_genes_with_a_relevance_score_7_obtained_from_Genecards
Caption: the intestinal tissues of patients with CD (n = 704) and HCs (n = **2**)  Additional file 2: Table S1. Characteristics of six transcriptome datasets used in the study. Table S2. 817 OS-related genes with a relevance score ≥ 7 obtained from GeneCards. Table S3. Meta-analysis of 708 differentially expressed OS genes from six datasets. Table S4. Cell type-specific expression analysis (CSEA) of 438 intestinal OS DEGs. Table S5. Summary-based Mendelian randomization (SMR) analysis from blood gene expression to CD (FDR < 0.05). Table S6. SMR analysis from blood DNA methylation to CD (FDR < 0.05). Table S7. SMR analysis from blood DNA methylation to gene expression (FDR < 0.05). Table S8. Regulatory component annotation of 665 DNA methylation sites. Table S9. Meta-analysis between GTEx and 1000IBD intestinal cis-eQTLs (FDR < 0.05). Table S10. SMR analysis from intestinal gene expression to CD (FDR < 0.05). Table S11. Colocalization analysis between gene expression and gut microbiota (PPH4 > 0.5). Table S12. Demographic characteristics of FAH-SYS IBD multi-omics cohort. Table S13. External cohort validation: intestinal DEG results between CD and HC. Table S14. External cohort validation: associations between intestinal gene expression and gut microbiota

Genes (708): AARS2, ABCA1, ABCB1, ABCC1, ABCD1, ABL1, ACAD9, ACADL, ACADM, ACADS, ACADVL, ACE, ACHE, ACO1, ACO2, ACOX1, ACOX2, ACP1, ADCY5, ADCYAP1, ADH5, ADIPOQ, ADM, ADRB1, ADRB2, AGER, AGRN, AGT, AGTR1, AHR, AHSP, AIFM1, AKAP9, AKR1A1, AKR1B1, AKR1C1, AKR1C3, AKT1, ALAD, ALDH1A1, ALDH2, ALDH3A1, ALDH3A2, ALDH9A1, ALKBH1, ALOX12, ALOX15, ALOX5, AMBP, ANK2, ANXA5, AOC3, AOX1, APAF1, APEX1, APOA1, APOB, APOE, APOH, APP, AR, ARG1, ARG2, ASL, ASS1, ATF2, ATF3, ATF4, ATF6, ATM, ATP1A3, ATP2A2, ATR, BACE1, BAD, BAK1, BAX, BCHE, BCKDHB, BCL2, BCL2L1, BCL2L11, BDKRB2, BDNF, BLVRB, BMP2, BMP6, BRCA1, BRCA2, C1QBP, C2orf69, C9orf72, CACNA1C, CALM1, CALM2, CALM3, CALR, CAMK2G, CARS2, CASP1, CASP2, CASP3, CASP4, CASP7, CASP8, CASP9, CASQ2, CAT, CAV1, CCL11, CCL2, CCND1, CD36, CD40, CDC42, CDK2, CDK5, CDKN1A, CDKN1B, CDKN2A, CDKN3, CEBPB, CFTR, CHCHD2, CHEK1, CHKA, CHUK, CLEC4A, CLU, CNR1, COMT, COX4I1, COX5A, COX6B1, CP, CPOX, CPT1A, CPT2, CRAT, CREB1, CREB3, CREBBP, CRHR2, CRYAB, CS, CSF1, CTNNB1, CTSB, CTSD, CUL3, CXCL1, CYB5R3, CYBA, CYBB, CYC1, CYCS, CYGB, CYP11A1, CYP17A1, CYP19A1, CYP1A1, CYP1B1, CYP24A1, CYP27A1, CYP2B6, CYP2C19, CYP2C8, CYP2C9, CYP2D6, CYP2E1, CYP2J2, CYP3A4, CYP3A5, CYP4A11, CYP4F2, DAXX, DBH, DDAH1, DDIT3, DDX3X, DECR1, DHCR24, DLD, DMD, DNAH8, DNM1L, DNMT1, DRD2, DSP, DUOX2, DUSP1, DUSP19, DYNLL1, DYRK3, E2F1, EARS2, ECHS1, EDN1, EDNRA, EEF1A1, EGF, EGFR, EGR1, EHHADH, EIF2AK1, EIF2AK2, EIF2AK3, EIF2AK4, EIF2B5, EIF2S1, EIF4E, EIF4G1, ELAC2, ELANE, ELAVL1, ELN, EME2, ENDOG, EP300, EPHX1, EPHX2, EPO, ERCC8, ERN1, ESR1, ETFA, ETFB, ETFDH, F2, F5, F8, FAAH, FAM120A, FANCD2, FARS2, FAS, FASLG, FASTKD2, FDXR, FGF2, FH, FKBP4, FLT1, FMO1, FMO2, FMO3, FMO4, FMR1, FN1, FOS, FOXO1, FOXO3, FOXO4, FTO, FXN, G3BP1, G3BP2, G6PD, GADD45A, GAPDH, GATC, GCDH, GCH1, GCLC, GCLM, GFER, GFM1, GFM2, GHRL, GJA1, GLA, GLO1, GLRX, GLRX2, GLUL, GPT, GPX1, GPX2, GPX3, GPX4, GPX7, GPX8, GRB2, GSK3B, GSR, GSS, GSTA1, GSTA4, GSTM1, GSTM3, GSTO1, GSTP1, GTPBP3, GUCY1A2, H6PD, HADH, HADHA, HADHB, HBB, HDAC2, HERPUD1, HFE, HIF1A, HMGB1, HMGCR, HMOX1, HMOX2, HP, HRAS, HSD17B10, HSD17B4, HSF1, HSP90AA1, HSP90AB1, HSPA4, HSPA5, HSPA8, HSPA9, HSPB1, HSPD1, HTR2A, HTRA2, HTT, HYOU1, ICAM1, IDH1, IDO1, IFNG, IGF1, IGF1R, IGF2BP1, IKBKB, IL10, IL13, IL17A, IL18, IL1A, IL1B, IL1R1, IL1RN, IL2, IL6, INSR, IRS1, ISCU, ITGAM, ITGB1, ITPR1, JAK2, JUN, JUNB, KCNH2, KCNJ5, KCNMA1, KCNQ1, KDR, KEAP1, KLF2, KNG1, KRAS, KRIT1, LEP, LIAS, LMNA, LONP1, LOX, LPO, LRRK2, LTF, LYRM4, MANF, MAOA, MAOB, MAP2K1, MAP2K2, MAP2K3, MAP2K4, MAP2K6, MAP2K7, MAP3K1, MAP3K5, MAP3K7, MAPK1, MAPK10, MAPK11, MAPK12, MAPK13, MAPK14, MAPK3, MAPK8, MAPK8IP1, MAPK9, MAPKAP1, MAPKAPK2, MAPKAPK3, MAPT, MB, MCL1, MDH2, MDM2, MGST1, MIPEP, MMP1, MMP2, MMP3, MMP9, MPO, MRPL12, MRPL3, MRPL44, MRPS14, MRPS16, MRPS2, MRPS22, MRPS23, MRPS25, MRPS28, MRPS34, MRPS7, MSR1, MSRA, MSRB2, MSRB3, MTFMT, MTHFR, MTO1, MTOR, MTR, MUC1, MUTYH, MYC, MYH7, MYLK, NAMPT, NCF2, NDRG1, NDUFA1, NDUFA10, NDUFA6, NDUFA8, NDUFA9, NDUFB10, NDUFB8, NDUFB9, NDUFS1, NDUFS2, NDUFS3, NDUFS4, NDUFS6, NDUFS7, NDUFS8, NDUFV1, NDUFV2, NEIL1, NFE2L1, NFE2L2, NFKB1, NFKBIA, NFS1, NGF, NLRP3, NOD2, NOL3, NOS1, NOS1AP, NOS2, NOS3, NOSIP, NOSTRIN, NOTCH1, NOTCH3, NOX1, NOX4, NPM1, NPY, NQO1, NR2C2, NR3C1, NR3C2, NRF1, NTHL1, NUDT1, ODC1, OGDH, OGG1, OLR1, OSGIN1, OSGIN2, OXR1, OXSR1, OXT, OXTR, P4HB, PAH, PARK7, PARP1, PC, PCNA, PDE5A, PDHA1, PDIA2, PDLIM4, PGD, PIK3CA, PIK3CG, PIK3R1, PLA2G2A, PLA2G4A, PLA2G6, PLA2G7, PLAT, PLAU, PLCG1, PLCG2, PNPT1, POLG, POLR1C, POLRMT, POMC, PON1, PON2, POR, PPARA, PPARD, PPARG, PPARGC1A, PPIA, PPIF, PPOX, PPP1R15A, PRDX1, PRDX2, PRDX3, PRDX4, PRDX5, PRDX6, PRKAA1, PRKAA2, PRKAB1, PRKCA, PRKCB, PRKCD, PRKCG, PRKCZ, PRKD1, PRKD2, PRKG1, PRL, PRNP, PSEN1, PTCD3, PTEN, PTGIS, PTGS1, PTGS2, PTK2, PTK2B, PTPN1, PTPN11, PTPN3, PTS, PXN, QDPR, QRSL1, RAC1, RAC2, RAF1, RARA, RB1, RCAN1, RELA, REN, RETN, RHOA, RORA, RPA1, RPS27A, RPS6KA4, RPS6KA5, RPTOR, RXRA, RYR1, RYR2, S100A8, S100A9, S100B, SCARA3, SCARB1, SCN4A, SCN4B, SCN5A, SCP2, SDHA, SDHB, SDHC, SDHD, SELE, SELP, SERP1, SERPINA1, SERPINE1, SERPINF1, SESN1, SESN2, SETD2, SFXN4, SGCB, SGK1, SHC1, SIRT1, SIRT2, SIRT3, SLC17A5, SLC18A3, SLC1A3, SLC22A5, SLC25A1, SLC25A20, SLC25A4, SLC2A1, SLC6A4, SLC8A1, SMAD2, SMAD3, SMPD1, SNAP25, SNCA, SNTA1, SOD1, SOD2, SOD3, SP1, SQSTM1, SRC, SST, STAT1, STAT3, STIP1, STK24, STK25, STK4, STUB1, SUOX, SYK, TAC1, TACR1, TARDBP, TARS2, TERT, TF, TFRC, TG, TGFB1, TGFB2, TH, THBD, THBS1, TIA1, TIMM22, TIMP1, TLR2, TLR4, TMEM161A, TNFRSF1A, TNFRSF1B, TNFSF10, TP53, TP53INP1, TPD52, TPH1, TPO, TRAF2, TRAF6, TRDN, TREM2, TRPA1, TRPM2, TRPV4, TSFM, TSPO, TTN, TUFM, TXN, TXN2, TXNRD1, TXNRD2, UCP1, UCP2, UCP3, UQCRFS1, UQCRQ, VARS2, VCAM1, VCP, VDAC1, VDR, VEGFA, VHL, VIM, VIP, VWF, XBP1, XDH, XIAP, XRCC1, YARS2, ZFAND1, ZFP36
Column: 12916_2023_2878_MOESM2_ESM.xlsx-Table_S3-Supplementary_table_3_Meta-analysis_of_708_differentially_expressed_OS_genes_from_six_datasets

Genes (16): AARS2, BAD, BCL2L11, FOS, GCLC, GPX3, KEAP1, MUC1, NDUFS1, NFE2L1, PARK7, PRKCD, PTGS2, PTPN1, SHC1, STAT3
Column: 12916_2023_2878_MOESM2_ESM.xlsx-Table_S5-Supplementary_table_5_Summary-based_Mendelian_randomization_SMR_analysis_from_blood_gene_expression_to_CD_FDR_0_05; 12916_2023_2878_MOESM2_ESM.xlsx-Table_S5-Unnamed_2; 12916_2023_2878_MOESM2_ESM.xlsx-Table_S5-Unnamed_3

Genes (5): BAD, GPX3, MUC1, SHC1, STAT3
Column: 12916_2023_2878_MOESM2_ESM.xlsx-Table_S7-Unnamed_4; 12916_2023_2878_MOESM2_ESM.xlsx-Table_S7-Unnamed_5; 12916_2023_2878_MOESM2_ESM.xlsx-Table_S7-Unnamed_7

Genes (130): ACADM, ACOX2, ACP1, ADCY5, AGRN, ALDH9A1, ANXA5, AOX1, ATF3, ATF6, ATR, BCL2L11, C2orf69, CASP3, CASP8, CP, CPT2, CSF1, CTNNB1, CUL3, CYP1B1, CYP27A1, CYP2J2, EGF, EIF2AK2, EIF2AK3, EIF4G1, EPHX1, ERCC8, ETFDH, F5, FAAH, FGF2, FH, FMO2, FMO3, FMO4, FN1, GADD45A, GCLM, GFM1, GFM2, GLRX2, GLUL, GPX1, GPX7, GPX8, HADH, HADHA, HADHB, IL10, IL1A, IL1B, IL1R1, IL1RN, ITPR1, KDR, KNG1, LIAS, LMNA, LOX, MANF, MAPK10, MAPKAPK2, MRPS22, MRPS25, MTHFR, MTOR, MUC1, MUTYH, MYLK, NCF2, NDUFA10, NDUFS1, NDUFS4, NFE2L2, NFKB1, NLRP3, NOS1AP, NOSTRIN, NR2C2, ODC1, OGG1, OXSR1, PARK7, PARP1, PDE5A, PDLIM4, PGD, PIK3R1, PLA2G4A, PNPT1, PPARG, PPARGC1A, PRDX1, PRKCD, PRKCZ, PTCD3, PTGS2, RAF1, REN, RHOA, RPS27A, S100A8, S100A9, SCP2, SDHB, SELE, SELP, SERP1, SETD2, SGCB, SHC1, SLC1A3, SLC22A5, SLC25A4, SLC2A1, SNCA, STAT1, STK25, TARDBP, TERT, TF, TFRC, TGFB2, TLR2, TNFRSF1B, VCAM1, VHL, XDH
Column: 12916_2023_2878_MOESM2_ESM.xlsx-Table_S9-Unnamed_5; 12916_2023_2878_MOESM2_ESM.xlsx-Table_S9-Unnamed_8

Genes (5): CD40, MUC1, NDUFS1, PARK7, PRKAB1
Column: 12916_2023_2878_MOESM2_ESM.xlsx-Table_S10-Supplementary_table_10_SMR_analysis_from_intestinal_gene_expression_to_CD_FDR_0_05; 12916_2023_2878_MOESM2_ESM.xlsx-Table_S10-Unnamed_2

Genes (437): AARS2, ABCB1, ABCC1, ABL1, ACADM, ACADS, ACO1, ACO2, ACOX1, ACOX2, ACP1, ADCY5, ADCYAP1, ADM, ADRB1, ADRB2, AGRN, AHR, AKR1B1, AKR1C1, AKT1, ALAD, ALDH9A1, ALKBH1, ALOX12, ALOX5, AMBP, ANXA5, AOC3, AOX1, APEX1, APOA1, APOE, APOH, APP, ASL, ASS1, ATF3, ATF4, ATF6, ATP2A2, ATR, BACE1, BAD, BAK1, BCL2L1, BCL2L11, BMP2, BMP6, C2orf69, C9orf72, CACNA1C, CALM1, CALM3, CALR, CAMK2G, CARS2, CASP1, CASP2, CASP3, CASP4, CASP8, CAT, CAV1, CCL11, CCL2, CCND1, CD40, CDK2, CDK5, CDKN3, CEBPB, CHCHD2, CHEK1, CHKA, CLEC4A, CNR1, COMT, COX4I1, COX5A, CP, CPT1A, CPT2, CRAT, CREB3, CS, CSF1, CTNNB1, CTSB, CTSD, CUL3, CXCL1, CYB5R3, CYBA, CYBB, CYC1, CYCS, CYGB, CYP1B1, CYP27A1, CYP2B6, CYP2C8, CYP2D6, CYP2J2, CYP3A4, CYP3A5, CYP4F2, DLD, DMD, DNMT1, DRD2, DSP, DUOX2, DUSP1, DYRK3, ECHS1, EDN1, EDNRA, EGF, EGFR, EGR1, EIF2AK2, EIF2AK3, EIF2S1, EIF4G1, ELAC2, ELANE, ENDOG, EPHX1, EPHX2, ERCC8, ERN1, ETFDH, F2, F5, FAAH, FAS, FGF2, FH, FKBP4, FLT1, FMO1, FMO2, FMO3, FMO4, FMR1, FN1, FOS, FOXO1, FOXO4, FTO, G3BP1, G6PD, GADD45A, GAPDH, GCH1, GCLC, GCLM, GFER, GFM1, GFM2, GJA1, GLA, GLRX2, GLUL, GPX1, GPX2, GPX3, GPX4, GPX7, GPX8, GSR, GSS, GSTA1, GSTO1, GSTP1, GTPBP3, HADH, HADHA, HADHB, HERPUD1, HFE, HIF1A, HMOX1, HP, HSF1, HSPA5, HSPA8, HSPA9, HSPB1, HYOU1, ICAM1, IDO1, IFNG, IGF1R, IL10, IL18, IL1A, IL1B, IL1R1, IL1RN, IL2, IL6, INSR, IRS1, ISCU, ITGAM, ITGB1, ITPR1, JAK2, JUNB, KCNH2, KDR, KEAP1, KLF2, KNG1, KRAS, KRIT1, LIAS, LMNA, LONP1, LOX, LRRK2, MANF, MAOA, MAOB, MAP2K1, MAP2K3, MAP2K4, MAP2K7, MAP3K5, MAPK10, MAPK11, MAPK12, MAPK3, MAPK9, MAPKAP1, MAPKAPK2, MB, MCL1, MDH2, MDM2, MGST1, MIPEP, MMP1, MMP2, MMP3, MMP9, MPO, MRPS22, MRPS25, MSR1, MSRA, MSRB3, MTFMT, MTHFR, MTO1, MTOR, MUC1, MUTYH, MYLK, NAMPT, NCF2, NDRG1, NDUFA10, NDUFA6, NDUFA8, NDUFB10, NDUFB8, NDUFB9, NDUFS1, NDUFS3, NDUFS4, NDUFS7, NEIL1, NFE2L1, NFE2L2, NFKB1, NFKBIA, NFS1, NLRP3, NOD2, NOS1AP, NOS2, NOS3, NOSIP, NOSTRIN, NOTCH3, NOX4, NPM1, NPY, NQO1, NR2C2, NR3C2, NUDT1, ODC1, OGDH, OGG1, OLR1, OSGIN1, OSGIN2, OXR1, OXSR1, P4HB, PAH, PARK7, PARP1, PC, PDE5A, PDHA1, PDLIM4, PGD, PIK3CG, PIK3R1, PLA2G2A, PLA2G4A, PLA2G7, PLAT, PLAU, PLCG1, PNPT1, POLRMT, PON1, PPARA, PPARD, PPARG, PPARGC1A, PPIF, PRDX1, PRDX4, PRDX5, PRDX6, PRKAB1, PRKCA, PRKCD, PRKCG, PRKCZ, PRKD1, PRKD2, PRNP, PSEN1, PTCD3, PTEN, PTGS1, PTGS2, PTK2, PTPN1, PTPN3, PXN, QRSL1, RAC1, RAC2, RAF1, RB1, RCAN1, RELA, REN, RHOA, RORA, RPA1, RPS27A, RPS6KA4, RPS6KA5, RXRA, RYR1, S100A8, S100A9, S100B, SCARA3, SCP2, SDHB, SDHD, SELE, SELP, SERP1, SERPINA1, SERPINE1, SERPINF1, SESN1, SESN2, SETD2, SFXN4, SGCB, SHC1, SIRT1, SIRT3, SLC1A3, SLC22A5, SLC25A4, SLC2A1, SLC6A4, SNCA, SOD1, SOD2, STAT1, STAT3, STIP1, STK25, STK4, STUB1, SUOX, TAC1, TARDBP, TERT, TF, TFRC, TG, TGFB1, TGFB2, THBD, TIMP1, TLR2, TLR4, TMEM161A, TNFRSF1B, TP53, TPH1, TRAF6, TREM2, TRPA1, TRPM2, TRPV4, TSPO, TXN2, UCP2, UCP3, VCAM1, VCP, VDR, VHL, VIM, VWF, XBP1, XDH, XRCC1, ZFAND1, ZFP36
Column: 12916_2023_2878_MOESM2_ESM.xlsx-Table_S13-Supplementray_table_13_External_cohort_validation_intestinal_DEG_results_between_CD_and_healthy_controls_HC

Paper: PMC10173549
